Paper: PMC4949350
Gene lists read by software from the paper's tables and supplementary files (Rummagene). Names were converted to human gene symbols, whatever the organism studied; row order is not kept.

Column: 7965317.f1.docx-4-Unnamed_0
Caption: Tables S1-S6 described the spearman correlation between inflammatory cytokines and the traditional cardiovascular factors and indicated that whether in the Pre-diabetes group or the type 2 diabetes mellitus group, there were significant relationships between most of the traditional cardiovascular factors and between most of inflammatory cytokines. However, there were seldom significant relationships between the traditional cardiovascular factors and inflammatory cytokines (Tables S1-S6)
Genes (5): CRP IL10 IL4 IL6 TNF
